Paper: PMC9338076
Gene lists read by software from the paper's tables and supplementary files (Rummagene). Names were converted to human gene symbols, whatever the organism studied; row order is not kept.

Column: 41598_2022_15081_MOESM1_ESM.xlsx-Table2_Rad21Coreg-gene
Caption: v820 for a spatial-eQTL association with the RAD21 transcript level (Fig. 1; Supplementary Table **S1**)  Supplementary Tables
Genes (8): AARD, AKAP11, GRID1, KCNIP4, RAD21, RCN1, TRIOBP, USP32

Column: 41598_2022_15081_MOESM1_ESM.xlsx-Table4_pLI-gene
Caption: v820 for a spatial-eQTL association with the RAD21 transcript level (Fig. 1; Supplementary Table **S1**)  Supplementary Tables
Genes (18): AARD, AKAP11, CTCF, GRID1, KCNIP4, MAU2, NIPBL, PDS5A, PDS5B, RAD21, RCN1, SMC1A, SMC3, SP2, STAG1, STAG2, TRIOBP, USP32
